Source: Rummagene, which extracts columns of genes from supplementary tables. Genes are given as human symbols even where the study used another organism, and not in the table's order.

Genes (29): ALX4, APC, BMP3, BNC1, BRCA1, CDKN2A, HIC1, HLTF, MGMT, MLH1, NDRG4, NEUROG1, NPTX2, OSMR, PHACTR3, RARB, RASSF1, SDC2, SEPTIN9, SFRP1, SFRP2, SPART, SST, TAC1, TFPI2, THBD, VIM, WIF1, WNT5A
Column: oncotarget-09-7010-s002.docx-0-Supplementary_Table_2_Characteristics_of_gene_specific_primers_and_probes
Caption: 30 seconds. All primer and probe sequences along with amplicon sizes are available in **Supplementary Table 2**

Genes (30): ALX4, APC, BMP3, BNC1, BRCA1, CDKN2A, HIC1, HLTF, HR, MGMT, MLH1, NDRG4, NEUROG1, NPTX2, OSMR, PHACTR3, RARB, RASSF1, SDC2, SEPTIN9, SFRP1, SFRP2, SPART, SST, TAC1, TFPI2, THBD, VIM, WIF1, WNT5A
Column: oncotarget-09-7010.nxml--Unnamed_0
Caption: the hypermethylated promoter regions inferred a poor prognosis; however, not all were significant (Figure **3**)  Cox regression analysisHRSexAgeCEAStage IStage IIStage IIIStage IVALX4BNC1HIC1RARBRASSF1ASDC2SEPT9SFRP1SFRP2SPG20TFPI2THBDWIF1APCBMP3BRCA1CDKN2AHLTFMGMTMLH1NDRG4NPTX2NEUROG1OSMRPHACTR3PPENKSSTTAC1VIMWNT5A

Paper: PMC5805532
